Paper: PMC12816352
Gene lists read by software from the paper's tables and supplementary files (Rummagene). Names were converted to human gene symbols, whatever the organism studied; row order is not kept.

Column: Table1.xlsx-Table_S1-immunosenescence-related_gene
Genes (1987): ACSS2, ANGPT1, E2F5, SLC39A2, OBP2B, KIR3DL3, IGFBP5, TXNIP, H3C6, CR2, KIR2DS4, CCAR2, S100A9, ULBP1, PSMD4, CMTM7, IL36G, LDHA, WNT5A, CLEC11A, FYN, FCGRT, NOX1, VEGFB, PRDM2, MICB, CCL25, ERCC1, PTX3, PSMC6, ABL1, SERPING1, MRE11, EDNRA, IL25, BMP6, NR5A2, IFNA21, TK2, KL, TP53, KIR2DS3, NR2C2, RRAD, IL3, RABEP1, S100A6, LIFR, IFNL1, HTR3D, KIR2DL2, GNAI1, NEO1, MAPT, GH1, TAPBP, FCGR2A, H2AZ2, XRCC5, IL2RG, TERF1, GDNF, MAP2K7, DEFB4A, GCG, H1-2, HSPA1B, DEFB127, CBX2, ING1, IL12RB2, CLTB, CD68, DEFB116, RFXAP, NFYC, IL17C, SLC25A31, CD55, PTGER4, JCHAIN, ACTA1, PIK3CA, PSMD1, UQCRQ, GHSR, PTGS1, SRC, ATM, IL6R, AGT, GAST, PSMD7, MYH7, NR1D1, HYAL2, FLT4, LGMN, LIN52, THBS1, LRRK2, NFATC3, H2BC5, PDGFD, SPI1, ZC3HAV1, INHBC, SLC30A10, GLP2R, TLR8, CD3D, BID, SLC10A2, RPS6KA2, DEFB103B, LCNL1, PTGES3, MC2R, KAT5, BPI, BPIFB1, NR1H4, FAS, CACNA1D, PTGS2, UBE2C, COTL1, CD209, CDKN1C, DEFB105B, ADRB2, CXCL17, CD1E, JAG2, HLA-DRB4, FOXM1, NPPB, EGF, EIF2AK1, S1PR2, NR2F2, CALML6, ANAPC11, E2F2, ANAPC15, TNKS, APOBEC3H, TWIST1, PIK3R2, BMI1, AOPEP, NCR1, NMBR, NR3C2, IL23R, HLA-E, MMP2, F3, GDF3, IL27RA, NOX5, ROS1, MAGEA2, MAP1LC3A, TAFA5, SEMA6A, DERL1, CYSLTR1, ZYX, S100G, GPNMB, RAD50, TNFRSF10D, LTB4R, MLN, STAB2, PMCH, WNT16, CMTM3, MLST8, DEFB123, TNFRSF18, MTNR1B, AKT3, UCN3, XCL1, CGB3, HBS1L, CALCR, ELANE, LGALS3BP, PCSK2, CCL3L3, VEGFD, PI3, CCL18, ACVR1B, MPEG1, SLC11A1, TSPYL5, COL10A1, GDF2, FBXO5, DEFB103A, TMSB10, PGF, RORC, IL1R2, TYROBP, NPC2, PSMD8, IFNA4, NFYA, NFATC1, FGF1, CCL27, PTH, XRCC6, CXCR4, CRLF2, TACR1, NAP1L4, NFKBIE, NMNAT2, NFKB1, MMP14, H2BC17, ERAP2, TFRC, PLXNA3, PRKAA1, PGR, VTN, MALT1, CITED2, SLC2A4, ROBO1, TMSB4X, MAVS, FGF8, RNF213, DEFB135, POT1, TMSB15B, IGFBP2, PDF, GDF5, BPIFA1, MAOA, MSN, CD70, NR4A3, H2BC12, ALDOC, SCTR, IAPP, PDCD1, CCN4, IGF1, LCN10, BHLHE40, GABARAP, IL31, YPEL3, FILIP1L, CDC16, ECPAS, CCL24, H2BC3, RBBP7, C8G, SEMA4F, NR4A1, BCL2L1, CDC27, DEFB129, ITPKA, IL5RA, PKM, FGFR4, PLXNA4, SH3GLB1, CDH1, SEMG1, DDX17, HLA-DOA, RELB, ISG20, FOXO3, EGR1, SRF, H3C4, ROBO2, SERPINB2, AKT1, MARCO, HMGA1, PPP3CA, IL16, CBLC, CCR9, ACTG1, CD3E, CXCL5, IL1R1, CDKN2C, CSF3R, CRLF3, PPARA, PSMD11, PSMD5, PRKCB, NEDD4, CDC23, NFKBIA, ECD, PTGFR, AVPR1B, HSPA8, AVPR1A, IL15RA, KIR3DL1, SUZ12, FABP6, ANGPTL5, RGL2, TNFRSF21, LIN37, TG, ITPR3, CD320, BPIFC, TGFA, SMPD1, SEMA4A, H3C10, IRF7, RBBP4, JAK2, ME2, PIK3CG, BMP8A, ATP5MC3, PSPN, GNRH1, HLA-C, OSGIN1, SLIT2, IFNG, MAPK9, TNFRSF11B, FLT3, FGF5, GEM, NFATC2, TNIK, LAMP2, H4C9, GNRH2, FOS, ESR2, RHOB, FGA, CCR10, UBA52, UBB, HFE, APLNR, MET, RAD9A, TYK2, NCOR2, IGFBP6, TLR7, CCNA1, PTGER2, CABIN1, RSAD2, CGAS, HNF4G, CTC1, TMSB4Y, RPS6KA3, ANGPTL3, ADAR, BMP3, HMGB1, LEPR, TGFB1, RETNLB, CRABP2, STING1, IFITM1, ESRRG, TIMP2, SEMA3D, LIN9, FCGR2B, ZFP36L2, MIF, CBLB, VDR, SEM1, RBP2, CSRP1, CD44, SLC29A3, FCN2, FGF22, MLNR, ANGPTL2, BPHL, INSL4, FGF16, ADA2, ACKR3, ATG16L1, TUBB3, CRH, SPP1, NR5A1, SFTPA1, ROBO3, SIRT1, CISD2, COLEC10, ACVR2B, NCK2, PSMC3, BPIFB2, C5, CTSD, MARCKS, RXRA, PLSCR1, GH2, MMP13, SPAG11B, AGTR1, IRF9, ATG10, SCGB3A1, EIF4EBP1, GUK1, EREG, CAPN3, TRH, IL19, PSMC1, BCL10, HSPA1L, IGK, CCNB2, EED, RNASE7, NOX3, CTF1, NOD1, IL9, NRTN, BCL6, TNFSF18, CBX8, PHC1, TNFSF8, HSPA1A, TBX3, CSF2RB, IL17RD, IL2RB, CRABP1, HLA-DRB5, IL1B, PROCR, TNFRSF11A, CELA1, GHRL, CGA, TRIM5, MAP3K8, TSHR, H1-4, BTK, AZGP1, TRPC4AP, MMP12, NPPC, CTSL, CIITA, KYNU, CBL, MAP3K5, GAPDH, CCR5, S100P, HLA-DRB3, IL32, VASH1, IL17D, IL18R1, PLXNA1, DEFA1B, TNFRSF17, NF1, H2AC7, RBL1, TNFRSF4, TAFA4, IFNAR2, GSTA1, HDAC1, TNFRSF14, MMP1, NTF4, RAB31, H3C11, ARRB1, GPHB5, KMO, IL34, LRSAM1, HGF, CDC42, STAT1, DEFB4B, TCF7L2, MAP2K1, FGF13, YBX1, IL1RN, S100A3, ICOS, FCER1G, MDH1, H2AZ1, POSTN, CMTM8, HJV, S100A10, ANGPT4, H4C11, IRF1, OPRM1, UNC93B1, IKBKG, LAMB1, GOT2, PHC3, SMAD4, H4C12, GNRHR, RABEP2, IGL, IFNL2, CHGA, HDGFL3, PARK7, CTSB, MDM2, NPY, NDN, BRAF, CASP3, H2AC8, TAFA1, PROK1, CRLF1, WNT1, TPM2, SEPTIN7, ITGAL, CD48, CD38, UBE2S, H3C3, THRB, CCR3, IGFBP7, S100B, FGF10, NMB, SERPINB4, ERAP1, TPT1, ALCAM, H4C8, MAPK11, RAB13, UBXN1, PSMD10, LEAP2, EIF2S2, FIGNL2, CLU, CALCRL, LHB, DEFB134, CCNE2, TNFRSF12A, COQ7, RAC3, SEMG2, TAFA2, WFDC2, VDAC3, CSHL1, MKI67, E2F1, TRIM22, DEFB106B, PRKCQ, IFNA13, ANKRD1, MAPKAPK5, PEA15, APLN, S100A13, VIPR2, EIF2AK4, TSHB, INHBA, HRAS, MACROH2A1, MRAS, STC1, UBC, IL37, PCSK1, XCL2, TGFBR2, PI15, SLC22A17, PAEP, GIPR, IL17RC, RAB5B, MCU, DEFA4, NOS1, S100Z, CD86, VAV1, UCN, NUDT6, MME, PDP2, ANXA6, WNT9A, TH, PIK3CD, PDGFA, ARAF, ZFP36L1, EPOR, MDH2, CALML4, ESR1, TNFSF13B, CCNE1, CXCR5, DEFB106A, MT1F, PCSK6, TAP1, H1-5, BNC1, SERPIND1, CDK6, TEK, OPRD1, H2BC10, DEFB130A, TGFBR1, COLEC12, S100A4, SMAD2, SBDS, NPRL3, LTBP2, OXTR, IL2RA, RAC1, ICAM2, PRTN3, H3C1, IL20RB, BGN, ANGPTL1, PPP3CC, INS-IGF2, IFNGR2, BCL3, PECAM1, SPX, TGFB1I1, PPARD, KIR2DS1, DKK1, GREM1, NFYB, CANX, AMBRA1, CCRL2, IFNA10, KLRK1, GRAP2, IRF3, HLA-A, RAF1, DEFB107A, BPIFA3, IL9R, NRG4, ITGA2, RXFP2, TERT, NDP, GABARAPL2, CD1C, ENG, CSF3, TNFSF14, HLA-DRA, SAA2, LALBA, CRYAB, PAK5, NCK1, JUND, IL22RA1, RHEB, SIRT5, TEP1, RARA, BGLAP, HIPK1, LCN8, TNFSF10, KIR2DL1, CASP1, PRKCD, EZH2, NSMCE2, CDC25A, CCL1, PRLHR, PSMB8, CALB1, H2BC13, TRPV4, PTGDR2, LMNA, CD40LG, KMT2A, CMA1, VIP, H1-1, IL31RA, IL4, P3R3URF-PIK3R3, PLA2R1, IL7R, IL23A, TOR2A, KCNH2, CX3CL1, LIMS1, SLC39A4, ELAVL1, RNASE2, CXCL13, FABP7, CGB7, NR0B1, OPRK1, INS, IL33R, REG3G, OASL, SLURP1, C3, CCR4, NPR3, TNFSF9, CXCR1, TSC1, PSMC4, RSL1D1, NOD2, EFEMP1, FGFR1, CCL22, OSM, GHRHR, TNFRSF10B, MYBPC2, SCAMP4, GNS, PAPPA, EIF2AK2, NBN, PSMC2, ZC3HAV1L, SMURF2, IL1RAP, PPID, CCL4L2, CARD11, LEP, IFNA14, S100A5, AMHR2, OXT, PPP1CB, GDF10, DLL4, FN1, RARRES2, LIF, FLT1, GSN, PROK2, KLRC2, GZMB, RASGRP3, CETP, LTBP3, LMNB1, H2BC21, MUC5AC, SAA1, PMP2, RLN1, DEFB132, FURIN, AZU1, CDKN2D, PLXND1, TEC, H2AC20, ENDOU, CDKN1A, LCN2, EPPIN, PF4, SIRT3, BCL2L12, CTSZ, OGN, OBP2A, IL17B, PIK3R1, TNFAIP3, ACVR1C, CCN1, PSME1, SH2D1A, FAM3D, SKIC2, PF4V1, UQCRFS1, S100A16, RBP7, TNFRSF8, MC1R, H4C1, PIK3R5, CHIT1, VGF, PGLYRP1, LIN54, MAPK3, LBP, TFDP1, FGF6, UTS2B, OPRL1, NR2E1, RXRB, GFAP, CCL21, CALM1, MANF, ING2, PTGER3, UBE2E1, TNFRSF6B, VEGFA, IL26, GADD45A, DEFB108B, DEFB113, ADM, GREM2, PLAT, SECTM1, FSHR, NR2F6, CCL14, PSMC5, SMC5, PLXNB2, ADIPOQ, BPIFB4, BACH2, HLA-DQA1, DEFB126, TLR2, LHCGR, CSH1, RASSF5, AIMP1, RNASEL, PTPN11, LCP1, TXN, HSPA4, IL17RB, UBR1, PTGES, CCL17, DEFB131A, PTK2, CCR6, SP1, PLK2, CTSE, EEF1A1, H2AC6, PSME3, CCL11, PPP3R1, APOBEC3A, IL4R, ITK, ABCC4, ETS1, PSMD14, TFAP2A, WRN, NR2E3, TNFRSF13C, SSTR2, PAK6, CYP1B1, H2AC4, PLTP, H2BC6, TNFRSF10C, CYLD, CALCB, MIA, BCL2, H3-3B, GDF11, CA4, NCR2, REG1A, IL13RA1, TIE1, NME2, BTC, CSF1, CBX5, EP400, ANAPC7, LILRB3, CGB1, SDC4, SH3BP2, FOXO1, APOBEC3G, UBE2D1, NR3C1, CCL5, CD9, QRFP, ANAPC5, CLCF1, DEFB115, TSC2, ANXA5, INSL3, IL21, NPPA, OAS1, GHR, BCL2A1, CACYBP, NDUFB11, PTHLH, MSTN, OGFR, HLA-DRB1, SSTR1, CCR8, EPGN, FGF7, PGLYRP4, IQGAP2, GIP, PSMD13, CCN2, IL22, TNFSF4, DEFB118, ICAM5, H3C13, GADD45G, IL38, H4C4, HLA-DPA1, PDGFB, LCN1, RING1, RAET1L, TRHR, SEC63, CBX4, CYSLTR2, SLPI, MOK, PDIA2, S100A8, APOBEC3C, CMTM4, GCA, TUBGCP2, SEMA3G, ANAPC2, AGO4, COL1A2, PTN, CALM3, ULK1, BPIFA2, MYBL2, CSF2RA, RBP4, AVPR2, TNFSF11, ISG15, MASP1, CORT, CSK, PIK3C3, TGFBR3, CREG1, UBN1, KLRD1, SLC39A1, ICAM1, IFI30, KLF5, NENF, PRELP, ADRM1, MX2, BPIFB6, BTRC, NR1H2, MICA, DIABLO, PGRMC2, IL36A, EDN1, CAPN2, IFNW1, HLA-B, FGR, DDC, S1PR1, GSK3B, EDNRB, APOD, TNF, CEBPB, IREB2, MAPK12, MSR1, POMC, AR, EDN3, CMTM1, CTSG, LYZ, TNC, SLC39A3, HTR3C, MC4R, FABP4, TANK, IL7, IGH, ERCC4, APOBEC3F, HIPK2, RAET1E, CAPN1, RAET1G, IL11, CTSS, PDIA3, CD72, OPA1, CGB8, FABP12, IL17F, IFNE, PTH1R, AQP9, CBX1, PTEN, C3AR1, NR4A2, PDCD4, PTAFR, TMSB15A, RASGRP1, HSP90AA1, JAG1, HCST, DEFB114, FGF19, CD1A, QPRT, CCR7, CD4, CD22, MMP8, HTR3A, HLA-DPB1, AADAT, IL6, TNFAIP2, CNTF, IL24, HDGF, VDAC2, SELP, CST3, RELA, TCHHL1, MAPK10, BAX, BMP4, ENO1, FABP2, HLA-DMB, ANGPTL4, MPL, IL22RA2, MBL2, ULBP3, LCN15, COMP, RAD1, C4A, NR1I3, LCK, PTGDS, NRP1, IGSF3, LYN, GDF6, HSPA2, PPARG, LRP1, ZNF277, PPP1CA, FOXO4, SMAD3, ACKR4, DEFA6, TRPM7, RLN2, ANGPTL7, ADM2, PDGFRB, H2BC1, GPR17, CHP2, TNFRSF9, ROMO1, INHBB, AGO1, HSP90AB1, AKT1S1, IL1A, FAM3B, ID3, ARK2C, DEFB131B, S100A7, IL36B, FPR1, PPBP, INSL6, IGFBP4, ACVR2A, DCK, GADD45B, NGF, TNFSF12, TNFSF15, APOH, IL12A, IDO1, PIK3R3, PRL, SLC25A4, PDGFC, OLR1, PLXNB1, CHUK, PTH2R, PARP1, INSR, BECN1, GHRH, NTS, IL17A, ISG20L2, CD79B, RRAS, SEMA6C, ADIPOR1, IFNA6, FH, LGR5, GNLY, SOD1, R3HDML, DEFB124, IFNB1, NRG2, ORM2, CXCL6, TSLP, SLC40A1, HIRA, AGRP, RB1CC1, DEFB107B, PTGER1, GRB2, CCND1, H2BC14, INPP5D, PLXNA2, ORM1, ID2, CDC26, ETS2, PPP1CC, GDF1, BMP5, BMP15, NR6A1, TYMP, FGF4, TRAF3IP2, BMP1, IFNA16, DEFB121, IGF1R, EHMT2, SATB1, TLR4, SHC2, SIRT2, TGFB3, ADCYAP1R1, CHEK2, CDKN2B, CXCL10, ITPR2, TAPBPL, VIM, ECRG4, CSF2, H3C14, IL11RA, PAWR, PGLYRP3, MAPKAPK2, GMFB, HTR3E, SDC2, TLR3, KLKB1, GPI, S100A1, MSH6, GMFG, FGF18, SEMA4B, ATG14, PENK, PAK2, B2M, S100A12, IFNL3, PSMD3, GRK2, IDE, CAT, LECT2, LANCL1, MOV10, ILK, LTB, HTN1, HTRA1, KLRC3, VAV2, IL12RB1, CCL4, KDM6B, ZKSCAN3, RARB, GLP1R, RARG, MGST1, BRCA2, HAMP, BDNF, THRA, CXCL12, SERPINE1, DEFB105A, HRG, CD244, TRAF3, VAV3, CDK1, HTR3B, FABP3, PYY, MAPK8, TERF2, WNT2, SEMA6D, FAM3C, LMBR1L, RASA3, DEFB119, FBXW11, CSPG5, LTBR, ARG2, CCL4L1, FKBP8, SOS2, SH2D1B, FPR2, BMP2, JDP2, MAP3K14, VAT1, MAPK1, PTH2, RETN, PRKCA, RRAS2, SCG2, A2M, BMAL1, XCR1, SHC4, RAD54L, S100A7A, ASF1A, FGF2, AXL, TAC1, MAPK13, NR1I2, PDYN, HNF4A, IL15, CMTM2, SEMA3E, CD1D, CRIM1, ANXA3, H2AC14, NPM1, STAT3, IL21R, H2BC12L, CBX3, SPINK5, SMC6, SCT, ANAPC16, GPR32, H3C2, HAAO, NRG1, GCGR, SOCS3, LACRT, CALML5, LTBP4, MORC3, MYC, LAPTM5, PPIA, INSL5, C5AR2, TERF2IP, DEFB128, CCL13, BMPR1B, TNFRSF13B, MAP1LC3C, GPR33, PTPRC, RPS27A, TNRC6C, GALR3, H4C14, PGK1, KLRC1, NEK6, FABP5, SHC3, CCK, TMED10, RHOA, LGR4, LAMP1, SORT1, PTBP1, SEMA4G, GPER1, H2BC26, CDK4, CCL3, NREP, CRIPTO, DAXX, RBL2, DEFB125, H3C7, CALCA, CD28, AMBN, EDN2, CD74, KAT6A, CD8A, ADAMTS1, WFIKKN1, DUOX2, HLA-F, THBS4, IL20RA, RXRG, FGF11, RXFP1, CST4, IL13RA2, IL17RE, PGLYRP2, THPO, KIR2DL4, RPS6KA1, CCL2, ITPR1, PTK2B, CD247, CHEK1, MINK1, LTA, GALP, RAC2, PLXNC1, H2BC7, PLAAT4, TP63, ALDH1A3, MAP2K6, HSPA5, MMP10, PRDX1, CGB5, PDGFRL, F2R, NR0B2, CX3CR1, OSTN, IGF2R, SSTR5, RPS6KA5, CLDN4, CXCL3, DEFA3, RNF2, FABP9, FGFR2, ULK3, NFATC4, CD3G, CCL20, MYDGF, PGC, TNFRSF10A, DEFB130B, PDK1, CMTM5, CTLA4, BMP10, IGF2, IFNK, GRP, TP53BP1, MTNR1A, SFTPD, CCR1, RLN3, IL12B, IFNA7, BMP7, C1QC, PRF1, EBI3, GALR2, FLNA, IL10RB, LOC102723407, VIPR1, AREG, NFKBIZ, PDGFRA, CMTM6, NFKBIB, BHLHA15, PLA2G2A, CCL8, MAGEA2B, GAL, HLA-DMA, ESM1, PAK3, CBX6, HUS1, INHA, COL3A1, IL2, BRD8, H4C5, HIPK4, E2F3, EFCAB14, COL1A1, TBK1, CD8B, NUP62, SST, CRHR1, IL10, PTGDR, NRAS, LGR6, CHP1, TFR2, CXCL8, CD79A, PML, AMH, CCL15, CD14, NCR3, CCL28, SYTL1, SERPINE2, PRLR, H3C15, MCHR2, MARCHF5, CTNNB1, SEMA3A, CDK2, TNFRSF1A, GATA4, CDNF, DMBT1, CHGB, NUAK1, PIK3CB, TNFRSF1B, IGFBP3, SEMA6B, TDO2, MMP9, CXCL11, NDRG1, ADIPOR2, PAK1, F2RL1, SPAG11A, MAP1LC3B, FCGR3A, NTF3, HMOX1, JUN, FGFRL1, IFNA2, SEMA4D, H2BC15, IRF5, PLXNB3, KDR, MAP3K3, VENTX, TXLNA, GKN1, IFNA8, MDM4, DEFA5, CER1, AVP, CSH2, TBX2, CD19, LTB4R2, CCN3, FGF3, S100A2, HBA1, CLEC4M, CCNA2, FASLG, KIR2DL5A, ANOS1, CDKN2A, ANG, SQSTM1, ATG12, CXCL1, IL3RA, MTOR, DES, RAD9B, ACMSD, CALR, IL17RA, C5AR1, DEFB1, SELPLG, IL36R, ADRB1, SOST, MAP4K4, CSF1R, ITGB2, IFNLR1, SEMA3C, PPP3CB, IL20, IL33, NLRX1, SDC1, KITLG, IL13, TREM1, AEN, BEX3, DHX58, JAK1, PDHA1, FLT3LG, BMPR1A, CCNB1, MDK, ALB, VCAM1, SEMA5A, CD40, ESRRB, H1-3, SEMA3B, E2F4, MMP7, TNFSF13, IFIH1, TXK, TAFA3, GRN, PTPN6, MPO, MNT, CXCL2, HTR1A, DEFB110, PROC, PNOC, CXCL16, H3C12, TNRC6A, NAMPT, FGF9, PRLH, DNAJA3, HPS5, LOC102724971, RB1, DEFB136, NOS2, AGTR2, FGF23, KLRC4, ATR, H2BC9, PSME2, CXCR3, ACO1, CCNB3, IFNA5, GPHA2, PLCG2, HSPA6, UTS2, CDKN1B, SLIT1, ICAM3, H2AB1, ATG7, TGFB2, MAP2K3, CRHR2, NGFR, C1QB, SEMA4C, SFTPA2, SPARC, SERPINA3, ELN, HLA-DOB, TAP2, AKT2, STC2, RXFP3, ALDH1A1, ANAPC1, FGF21, HTN3, CMKLR1, LCN6, FGF12, TNFRSF25, IL18, DEFB104A, TNRC6B, PPY, BIRC5, KIR2DS5, LTF, PLAUR, ERF, DEFB104B, CLIC4, RFXANK, LTBP1, ESRRA, CCL26, H2AX, CXCR2, CCL23, H1-0, IL10RA, TINAGL1, CD81, ZMPSTE24, CRP, VDAC1, CREB1, ATG3, H3-4, LCN12, NODAL, H4C13, LCP2, TFCP2L1, CCL19, PPP2CA, KIR3DL2, BMP8B, GSTP1, RORA, FGF14, GDF15, TFDP2, NLRP3, LMBR1, RBP5, MR1, ACKR1, HBEGF, SDC3, LITAF, ID1, ZNF354A, PSMD6, LEFTY1, BLNK, IL18RAP, SLC25A6, S100A14, BPIFB3, AMELX, H2BC4, MAPK14, AGO3, BMPR2, AGER, FGF20, HLA-G, SCO2, TIMP1, ATG13, CXCL9, IFNA1, IL36RN, LCN9, S100A11, IFNGR1, TES, APOM, H2BC8, IDO2, DEFA1, MAPK7, CCL3L1, VWF, IL5, TINF2, SEMA7A, MSH2, FCGR3B, NR2C1, DUOX1, RABGGTA, IKBKE, TNFRSF19, NRP2, PRDX2, H4C15, DEFB112, FSHB, PCNA, KIR2DL3, TRIM27, NR1D2, PRKCG, ME1, ITGAV, MX1, RAD54B, GBP2, INHBE, PLCG1, NR2F1, IFNA17, COL4A5, H4C6, CALML3, KRAS, GUCA2A, RIGI, CYBB, GHITM, PSMD2, SYK, TLR1, GABARAPL1, EPO, PHC2, SLC2A1, H2AJ, AP3B1, MMP3, MASP2, LEFTY2, PPP3R2, EEF1E1, NPR1, SEMA5B, MAP2K2, UMODL1, NEK4, EHMT1, CDC25B, SOCS1, ANAPC10, NRG3, SHC1, OSMR, HIPK3, HCK, KNG1, H3C8, SLC25A5, SEMA3F, CXCR6, AHNAK, RBP1, GOT1, G6PD, GBA1, VEGFC, PIGF, PNPT1, ZMIZ1, CEBPA, GDF7, IKBKB, ACVRL1, ARTN, CAMP, CGB2, EGFR, LPA, CRIPTO3, FGF17, TMPRSS6, LGALS3, HTATIP2, IGFBP1, RNASE3, CNTFR, ADAMTS13, NFAT5, NPFF, IFI16, C1QA, CALM2, IL27, CXCL14, MAP2K4, SOS1, UVRAG, CST5, MC3R, LAT, MAPKAPK3, HLA-DQB1, HMGA2, GLB1, BST2, MUC4, FGFR3, ANAPC4, RFX5, ULBP2, ZAP70, UCN2, HK1, DCD, IL6ST, NOX4, PAK4, CCL16, ACKR2, CD63, CCND2, RORB, ATG5, PPP4C, HLA-DQA2, IFNAR1, PLAU, SGK1, GDF9, CCL7, CCND3, CD1B, MCHR1, CKLF, YWHAQ, ANGPTL6, H2BC11, NR1H3, H3-3A, TKFC

Column: Table1.xlsx-Table_S2-immunosenescence-related_prognostic_genes
Genes (177): ACVR1B, FBXO5, SIRT1, RRAS, ZYX, PPARG, PDGFRB, ALDH1A3, RAD50, VAT1, SOS1, CLEC11A, FGF14, PGR, HLA-DPA1, LTBP2, IGFBP7, NPC2, NPR1, CLIC4, CDH1, VAV3, C5AR1, MAPK9, IGFBP6, MAP2K1, RBL1, EED, FAM3C, PTGS2, COL1A2, PHC3, SERPINE1, LAPTM5, PSMD11, CD22, SMC6, CD72, ESR1, PTGDR, TYROBP, VEGFC, RAB31, CBX6, NUP62, NFKBIA, PML, ALDOC, E2F2, NOS2, MSH2, PLAT, CHGA, TNFAIP2, C1QA, CD74, SPARC, LIF, C1QB, VIM, CHEK2, SEMA3C, S100A4, HTRA1, TNFSF10, TBX2, TWIST1, NR1D2, SEMA5A, NPR3, FGFR3, SEMA4A, EIF2S2, NR2C1, CTSB, NFYB, MMP14, ELN, IL13RA1, EZH2, GRP, MAPKAPK5, LTBP3, ANXA5, ANGPTL2, HNF4G, PLAU, SGK1, LMNB1, ABCC4, HLA-DOA, EHMT2, COLEC12, ACVR2A, TPM2, EDNRA, PSMC5, CXCL2, MYC, FILIP1L, PTN, TGFB2, TGFB3, S100A13, TGFB1I1, COL3A1, OSMR, TNFSF11, A2M, CRYAB, TNFSF4, FKBP8, GPNMB, NR3C2, NFATC1, CXCL3, MAP3K8, HNF4A, OLR1, F2RL1, CCL13, CSF1R, ROBO3, PEA15, SCG2, AP3B1, TGFBR2, E2F3, MSN, PAWR, PRLR, IL17RB, NDN, AHNAK, IGFBP3, FCER1G, ANXA6, ETS2, PTGER3, CCL20, RNASEL, GABARAPL1, FGFR4, NRP2, RHOB, MARCO, BCL10, HMGA1, TNC, PDGFC, DKK1, PHC1, TAP2, BTK, BMP1, TGFB1, MC1R, RFXAP, IL20RA, SEC63, SMC5, TNFRSF11A, BCL2, GREM1, CCNE1, LGR5, PTGER4, SMPD1, SPI1, SDC2, CDKN2B, NEK4, SERPING1, MAP1LC3B, SSTR1, ILK, ATR

Column: Table1.xlsx-Table_S4-CoxBoost_algorithm_gene
Genes (31): CXCL2, PTGDR, PTGS2, TAP2, TNFAIP2, LIF, ABCC4, ALDOC, ACVR2A, SMPD1, ESR1, PHC3, NR1D2, IGFBP3, TNFSF11, NUP62, FAM3C, SSTR1, PSMC5, HNF4G, AP3B1, CHGA, RAD50, BCL2, TGFB2, PGR, PHC1, HMGA1, HNF4A, MAP2K1, RHOB

Column: Table1.xlsx-Table_S5-MALISS_model_gene
Genes (30): PSMC5, FAM3C, SSTR1, RHOB, HNF4G, BCL2, NR1D2, PHC3, LIF, TNFAIP2, NUP62, TGFB2, PTGDR, CXCL2, HMGA1, PHC1, HNF4A, SMPD1, TAP2, MAP2K1, PTGS2, AP3B1, ACVR2A, PGR, ALDOC, ABCC4, RAD50, TNFSF11, ESR1, CHGA
